Paper: PMC6800208
Gene lists read by software from the paper's tables and supplementary files (Rummagene). Names were converted to human gene symbols, whatever the organism studied; row order is not kept.

Column: v1.xml-Table_1-Geneb
Genes (14): AP4B1 IL12RB2 DNASE1L3 PTPN22 STAT4 TYK2 NCF2 IRF5 TNPO3 YDJC TNFAIP3 IRF8 PTPN11 TNIP1

Column: v1.xml-Table_3-Gene
Genes (18): TMEM80 GLS BLK PXK IL12RB2 HIPK1 FAM167A PHTF1 DGKQ UBE2L3 TYK2 HIBCH TNIP1 IRF5 AP4B1 ALDH16A1 RSBN1 PTPN22

Column: v1.xml-Table_4-Targets
Genes (15): ABL1 LIPF S1PR1 SRC IFNAR1 PIK3CD EPHA1 EGFR PDGFRB IL1B JAK1 IL1R1 BLK PPAT IL6R
